Paper: PMC7229159 (part 2 of 5)
Source: Rummagene, which extracts columns of genes from supplementary tables. Genes are given as human symbols even where the study used another organism, and not in the table's order.

Column: 41467_2020_16225_MOESM5_ESM.xlsx-Refseq_gene_name-Neuron_cluster
Caption: Supplementary Data 2
Genes (1835): AAGAB, AARS1, AARSD1, AASDHPPT, ABAT, ABCA3, ABCA5, ABCC5, ABCF3, ABHD10, ABHD11, ABHD12, ABHD8, ABLIM2, ABLIM3, ABR, ACAD8, ACBD6, ACD, ACHE, ACOT7, ACOT8, ACSL4, ACTL6B, ACTR1B, ACTR6, ACVR2A, ACYP1, ADAM22, ADAM23, ADCYAP1, ADD2, ADGRB2, ADGRB3, ADGRL1, ADGRL3, ADISSP, ADK, AGAP1, AGAP3, AGBL4, AGBL5, AGK, AGPAT4, AGTPBP1, AIFM1, AK5, AKAP11, AKAP6, AKIP1, AKR1C2, ALDH5A1, ALKBH6, AMACR, AMER2, AMER3, AMN1, AMOTL1, AMPD2, AMPH, ANK3, ANKMY2, ANKRA2, ANKRD17, ANKRD34A, ANKRD39, ANKRD46, ANKRD52, ANKRD54, ANKRD55, ANKRD6, ANKS1B, ANO5, ANTKMT, ANXA6, AP1M1, AP1S1, AP1S2, AP2A1, AP2A2, AP3B2, AP3D1, AP3M2, APBA1, APBA2, APBB1, APBB3, APLP1, APOO, AREL1, ARFGEF3, ARG2, ARHGAP20, ARHGAP24, ARHGAP26, ARHGAP33, ARHGAP35, ARHGAP44, ARHGDIG, ARHGEF10L, ARHGEF12, ARHGEF7, ARHGEF9, ARID4A, ARL16, ARL4C, ARL4D, ARL8A, ARMC1, ARMC6, ARNT2, ARPC1A, ARPP21, ARRB2, ASGR1, ASNS, ASPHD1, ASS1, ASXL3, ATCAY, ATF2, ATG16L1, ATG16L2, ATG4B, ATG9B, ATL1, ATP13A2, ATP1A3, ATP2B2, ATP6V1A, ATP6V1B2, ATP6V1C1, ATP6V1E1, ATP6V1H, ATP8A2, ATPSCKMT, ATR, ATRN, ATXN2, AUH, B3GALNT1, B3GALT1, B3GAT3, B4GALNT1, B4GALT3, B9D1, BABAM1, BABAM2, BAG1, BAG4, BAIAP3, BASP1, BBS7, BCAS4, BCAT1, BCL2L1, BCL9, BCS1L, BDNF, BECN1, BEND6, BEX5, BICRAL, BID, BIN1, BMERB1, BOD1L1, BOK, BOLA3, BORCS5, BORCS8, BPHL, BRI3BP, BRINP1, BRMS1L, BRSK2, BSCL2, BSN, BTBD1, BTBD10, BTBD3, BTBD8, BTBD9, BTN2A1, BTRC, BUB3, C10orf88, C11orf87, C12orf76, C15orf61, C17orf75, C19orf12, C1D, C1QL1, C1QTNF4, C1orf174, C1orf216, C22orf39, C22orf42, C2CD5, C2orf69, C2orf80, C3orf18, C5orf22, C9orf72, CA11, CACNA1B, CACNA1E, CACNA2D1, CACNB1, CACNB2, CACNB3, CACNB4, CACNG2, CACNG3, CADM2, CADM3, CADPS, CALB2, CALY, CAMK1, CAMK1D, CAMK1G, CAMK2A, CAMK2B, CAMK2G, CAMK2N1, CAMKV, CAMTA2, CAP2, CAPRIN2, CARD19, CASD1, CASKIN1, CBLB, CBR4, CBX1, CC2D1A, CCDC107, CCDC112, CCDC136, CCDC184, CCDC28A, CCDC32, CCDC6, CCDC74A, CCDC90B, CCDC91, CCDC92, CCK, CCM2, CCNA1, CCND3, CCNDBP1, CD200, CD55, CD99L2, CDC123, CDC37L1, CDC42BPA, CDH10, CDH13, CDH18, CDIP1, CDIPT, CDK10, CDK14, CDK5, CDK5R1, CDK5R2, CDKL2, CDKN2D, CEACAM21, CELF2, CELF3, CELF4, CELF5, CELSR2, CELSR3, CEND1, CENPT, CEP15, CEP170, CEP170B, CEP43, CEPT1, CERS6, CERT1, CFAP410, CFDP1, CGREF1, CHAC1, CHCHD10, CHCHD6, CHD5, CHGA, CHIC1, CHMP3, CHMP6, CHMP7, CHN1, CHST1, CHST8, CIAO1, CIAO3, CIAPIN1, CINP, CISD1, CISD2, CISD3, CIT, CIZ1, CKMT1A, CKMT1B, CLASP1, CLCN4, CLCN6, CLEC2L, CLGN, CLIP2, CLIP4, CLPP, CLSTN2, CLSTN3, CLTB, CLVS1, CMAS, CMC1, CMIP, CMSS1, CNEP1R1, CNIH2, CNKSR2, CNR1, CNST, CNTFR, CNTN1, CNTN2, CNTN4, CNTNAP1, CNTNAP2, COA1, COA8, COCH, COMMD7, COMMD8, COMMD9, COMTD1, COPG2, COPRS, COPS7A, CORO1A, CORO2B, CORO6, COX11, COX17, CPEB1, CPEB3, CPLX2, CPNE7, CPSF3, CRABP1, CRACD, CRBN, CREG2, CRELD1, CRMP1, CSDC2, CSE1L, CSMD1, CSMD2, CSMD3, CSNK1G3, CSRNP3, CTC1, CTIF, CTNNA2, CTNND2, CTXN1, CUL2, CX3CL1, CXXC4, CYB561, CYFIP2, CYGB, CYP46A1, CYP4X1, CYRIA, CYRIB, DAGLB, DBNDD1, DCK, DCLK1, DCTN1, DCTPP1, DCUN1D4, DCX, DDX25, DEDD2, DEF8, DENND5B, DENR, DGCR2, DGCR6, DGCR6L, DGKE, DGKZ, DHPS, DHRS13, DIP2A, DIRAS1, DIRAS2, DIRAS3, DISP2, DLAT, DLG1, DLG2, DLG4, DLK1, DLL3, DMAC2, DMAP1, DMKN, DMRTA2, DMTN, DNAAF9, DNAH14, DNAJA3, DNAJA4, DNAJB14, DNAJB5, DNAJC12, DNAJC16, DNAJC19, DNAJC30, DNAJC4, DNAJC5, DNAJC6, DNASE1, DNER, DNM1, DNM1L, DNM3, DOC2A, DOCK4, DOK6, DPF1, DPYD, DPYSL3, DPYSL4, DPYSL5, DSCAM, DSTYK, DTD1, DTNB, DTNBP1, DTX3, DUSP26, DUSP3, DUSP8, DYNC1I1, DYNC1LI1, DYNLL2, DYNLT3, DZIP3, EBP, ECSIT, EDEM3, EDIL3, EEF1A2, EEF1AKMT1, EEF1E1, EEFSEC, EEIG2, EFCAB7, EFNA3, EFNA5, EFR3A, EFR3B, EGFL7, EHBP1, EHD3, EID2B, EIF2B3, EIF2B5, EIF4E3, EIF4G3, EIPR1, ELAPOR1, ELAVL2, ELAVL3, ELAVL4, ELMO1, ELMOD1, ELOVL4, ELOVL6, EML6, ENC1, ENDOD1, ENDOG, ENOX1, ENPP5, ENTPD6, EOLA2, EPB41L1, EPB41L3, EPHA10, EPHB1, EPHB2, EPHB6, EPM2AIP1, EPN1, EPS15, ERC1, ERC2, ERICH3, ERO1A, ESCO1, ESYT2, ETS2, EVI5L, EVL, EXOC1, EXOC2, EXOC6, EXOSC5, EXOSC7, F12, FAAH, FABP3, FADS3, FAF1, FAHD1, FAM110B, FAM117B, FAM131A, FAM131B, FAM133A, FAM13B, FAM13C, FAM161A, FAM161B, FAM174B, FAM216A, FAM217B, FAM219A, FAM220A, FAM234B, FAM241B, FAM47E, FANCL, FARSA, FARSB, FAXC, FBLL1, FBXL15, FBXL16, FBXL2, FBXO34, FBXO41, FBXO42, FBXO44, FBXO6, FBXO9, FBXW2, FBXW7, FCHSD1, FDX2, FEM1B, FGF12, FGF13, FGF14, FH, FHOD3, FIBP, FIG4, FKBP1B, FKBP4, FLRT3, FLYWCH2, FNBP1L, FNDC9, FOCAD, FOXRED1, FRAS1, FRRS1L, FRY, FSD1, FTSJ1, FUNDC1, FUT9, FXYD7, FZR1, GABRA1, GABRA2, GABRA3, GABRA5, GABRB1, GABRB3, GABRG2, GALE, GALNT11, GALNT16, GALNTL6, GALT, GAMT, GAP43, GARIN5A, GARNL3, GATB, GATC, GCHFR, GCK, GDAP1, GDAP1L1, GDPD1, GEMIN2, GFM2, GFOD1, GFOD2, GFPT1, GGT7, GIT1, GLOD4, GLRA2, GLRA3, GLRB, GLS, GLS2, GMPR2, GNAI1, GNAL, GNAO1, GNAQ, GNAZ, GNB5, GNE, GNG3, GNG4, GOLGA7B, GOLGA8A, GOLGA8B, GOT1, GOT2, GPAT4, GPATCH4, GPHN, GPR12, GPR137C, GPR158, GPR162, GPR176, GPRASP1, GPRASP2, GPRASP3, GPRIN1, GPX3, GRAMD1B, GRB10, GRB2, GRIA2, GRIA4, GRIK2, GRIN1, GRIN2B, GRIPAP1, GRK3, GRK6, GRM7, GRPEL2, GSPT2, GTF2F1, GTF3A, GUCY1B1, H2AC25, H2BC11, H4C3, HACD1, HAGH, HAGHL, HAP1, HARS1, HCN3, HDAC11, HDAC5, HDAC6, HDAC8, HDGFL3, HEATR5B, HECTD4, HECW1, HENMT1, HERC1, HERC3, HGSNAT, HID1, HIVEP3, HK1, HLTF, HMGA1, HMGCLL1, HMOX2, HNRNPA1L2, HOOK2, HPCA, HPCAL1, HPCAL4, HPF1, HPRT1, HRAS, HS6ST2, HSD11B1L, HSDL1, HSF2, HSPA12A, HSPA4L, HSPA6, HTR2A, HTR5A, HYCC2, IAH1, IBTK, ICA1, ICA1L, IDH3A, IDH3B, IFT20, IFTAP, IGBP1, ILKAP, IMMP1L, IMMT, IMP3, IMP4, IMPA1, IMPDH1, INA, INAFM1, INPP1, INPP4A, INPP5A, INPP5F, INPP5J, INSIG2, IP6K1, IQSEC1, IREB2, IRGQ, ISG15, ISOC1, ISYNA1, ITGA3, ITGB1BP1, ITPK1, JAKMIP1, JAZF1, JPH4, KANTR, KATNB1, KBTBD6, KCNA3, KCNAB2, KCNC2, KCND3, KCNIP4, KCNJ6, KCNK3, KCNK9, KCNMA1, KCNQ2, KCNQ3, KCTD13, KCTD17, KCTD6, KDM1A, KGD4, KHDRBS2, KIAA0319, KIAA0319L, KIAA0513, KIF1A, KIF21A, KIF21B, KIF2A, KIF3A, KIF3B, KIF3C, KIF5A, KIFBP, KLC2, KLF12, KLHDC2, KLHDC8B, KLHDC9, KLHL12, KLHL2, KLHL22, KLHL35, KRABD4, KRAS, KRT18, KRT222, KSR2, L1CAM, L3MBTL1, L3MBTL2, LAGE3, LANCL1, LANCL2, LARP1, LARP1B, LBH, LCMT1, LCORL, LDAF1, LEO1, LGI1, LGI3, LHFPL3, LIN37, LIN7B, LMBR1, LMBRD2, LMTK2, LMX1A, LNPK, LONRF2, LPCAT4, LPIN1, LPIN2, LRATD1, LRFN5, LRPPRC, LRRC40, LRRC47, LRRC4B, LRRC4C, LRRC55, LRRC61, LRRC7, LRRN2, LRRN3, LRRTM2, LRSAM1, LRWD1, LSM1, LSM4, LTO1, LUZP2, LY6E, LYNX1, LYSMD1, LYSMD2, LZTS3, M6PR, MAD1L1, MADD, MAEA, MAL2, MAML3, MAMLD1, MAP1A, MAP2K1, MAP2K4, MAP3K12, MAP3K9, MAP7D2, MAPK8IP2, MAPK8IP3, MAPK9, MAPRE3, MAPT, MARK1, MAST1, MAST2, MAST3, MAT2B, MATCAP1, MATCAP2, MAZ, MBD4, MBLAC2, MBNL2, MBOAT7, MBP, MBTPS2, MCAT, MCF2L, MCM4, MCOLN1, MCTS1, MDP1, ME1, ME3, MEAF6, MECR, MED10, MED23, MED24, MEGF8, MEIS3, MESP1, METAP1, METTL22, METTL5, MFN2, MFSD6, MFSD8, MGAT3, MGRN1, MIA3, MIEF2, MIGA1, MIMS1, MINDY3, MKKS, MKRN1, MMD, MMGT1, MMP17, MMP24OS, MMS19, MOAP1, MON1A, MORN4, MPHOSPH6, MPP2, MPP3, MRM2, MRPL1, MRPL10, MRPL12, MRPL15, MRPL17, MRPL28, MRPL34, MRPL38, MRPL39, MRPL44, MRPL46, MRPL48, MRPS15, MRPS23, MRPS25, MRPS26, MRPS31, MRPS33, MRTFA, MRTFB, MSANTD3, MSANTD4, MSH2, MTCH2, MTLN, MTMR2, MTMR4, MTMR6, MTMR7, MTMR9, MTSS1, MTURN, MTX2, MUC12, MYCBP2, MYEF2, MYG1, MYO5A, MYO9A, MYT1L, MZT1, MZT2A, MZT2B, N4BP2L1, NAA10, NACAD, NALCN, NALF1, NANS, NAP1L2, NAP1L5, NAPB, NAPG, NAT14, NBEA, NBL1, NCAM2, NCAPH2, NCBP2AS2, NCDN, NCKIPSD, NCOA7, NCS1, NDEL1, NDN, NDRG3, NDRG4, NDUFA9, NDUFAF2, NDUFAF4, NDUFAF5, NDUFAF6, NDUFS2, NDUFV2, NDUFV3, NECAB1, NECAB2, NECAP1, NECTIN1, NEDD4L, NEFH, NEFL, NEFM, NEIL1, NELL2, NEO1, NEURL1, NFASC, NFS1, NGB, NGEF, NGLY1, NHLRC3, NICN1, NIPAL3, NIPSNAP1, NIPSNAP3A, NISCH, NIT1, NKIRAS1, NKRF, NLGN1, NLGN4X, NLN, NMNAT2, NMRK1, NOC2L, NOC4L, NOL3, NOL4, NOL4L, NOMO1, NPAS4, NPM2, NPRL2, NPTXR, NQO2, NR2F6, NR4A2, NRG1, NRIP3, NRN1, NRP1, NRSN1, NRSN2, NRXN1, NRXN2, NRXN3, NSF, NSG1, NSG2, NT5C3A, NT5C3B, NT5DC2, NTAQ1, NTHL1, NTMT1, NTPCR, NUDCD3, NUDT10, NUDT11, NUDT14, NUDT15, NUDT21, NUDT3, NUP93, OARD1, OCIAD2, OCRL, OGDHL, OLA1, OLFM1, OMG, OPA1, OPCML, OPRL1, OPTN, ORAI2, ORC4, OSBPL8, OSBPL9, OSTM1, OXCT1, P4HTM, PACRG, PACSIN1, PAFAH1B1, PAFAH1B3, PAK1, PAK3, PALM2AKAP2, PAM16, PANK4, PAPOLG, PARD6B, PARL, PARP2, PARP6, PARVB, PATJ, PBX1, PCBD1, PCBP3, PCDH17, PCDHGC4, PCLO, PCMTD1, PCNX2, PCP4, PCSK1, PCSK2, PDCD2L, PDE4A, PDE4D, PDGFA, PDHA1, PDHX, PDIA2, PDP1, PDXK, PDZD4, PEG10, PEG3, PET117, PEX1, PEX11B, PFDN4, PGAP1, PGAP4, PGM2L1, PGP, PGS1, PHACTR1, PHACTR3, PHF14, PHKG2, PHLDA2, PHTF1, PHYHIP, PHYHIPL, PI4KA, PIANP, PIAS2, PICK1, PID1, PIGC, PIM2, PIN4, PINK1, PIP4P2, PITPNM1, PITPNM3, PJA1, PKIA, PKIB, PLA2G15, PLBD2, PLEKHA1, PLEKHA6, PLEKHB2, PLEKHJ1, PLK2, PLPP7, PLPPR1, PLPPR4, PLXNA1, PLXNA4, PMEPA1, PMM1, PMS1, PNCK, PNKP, PNMA2, PNMA3, PNMA8A, PNMA8B, PODNL1, PODXL2, POFUT4, POLB, POLR3A, POLR3K, POM121C, POMGNT2, POMK, POP7, POU2F2, PPCS, PPFIA2, PPFIA3, PPID, PPIL1, PPIP5K2, PPM1A, PPM1G, PPM1H, PPME1, PPOX, PPP1CA, PPP1R14C, PPP1R1A, PPP1R9A, PPP2R2B, PPP2R2C, PPP2R2D, PPP2R3C, PPP2R5B, PPP3CB, PPP3R1, PPP5C, PREB, PRICKLE1, PRICKLE2, PRKACA, PRKAG2, PRKAR1B, PRKAR2A, PRKAR2B, PRKCB, PRKCI, PRKCZ, PRKRA, PRMT6, PRMT7, PRPF19, PRPSAP2, PRR4, PRR7, PRRG3, PRRT2, PRUNE1, PRUNE2, PSD, PSD2, PSEN2, PSMG1, PSMG3, PSMG4, PTBP2, PTCHD1, PTGES2, PTPN5, PTPRM, PTPRN, PTPRN2, PTPRO, PTPRU, PTS, PWWP3B, QDPR, QPCT, R3HCC1, R3HDM1, RAB11FIP4, RAB12, RAB15, RAB24, RAB27B, RAB39B, RAB3A, RAB3B, RAB3C, RAB3GAP2, RAB6B, RAB9B, RABEP1, RABGAP1L, RABGGTA, RABIF, RABL2B, RAC3, RADX, RALGDS, RALGPS1, RALYL, RAMAC, RANBP6, RANGAP1, RAP1GAP, RAP1GDS1, RAPGEF2, RAPGEF6, RAPH1, RARS1, RASAL1, RASAL2, RASD2, RASGRF1, RBFOX2, RBFOX3, RBM18, RBP4, RCAN2, RCAN3, RDH13, REEP1, RELL2, REM2, RET, RETREG1, RFK, RFX7, RGS17, RGS2, RGS3, RGS8, RGS9, RHBDL1, RHOT1, RIC3, RIIAD1, RIMBP2, RIMS1, RIMS2, RIMS3, RIPPLY2, RIT2, RITA1, RMND1, RND2, RNF113A, RNF128, RNF14, RNF150, RNF152, RNF157, RNF170, RNF175, RNF26, RNF34, RNF41, RNF8, RNFT2, RNGTT, RNMT, ROBO2, ROGDI, RPAIN, RPH3A, RPL26L1, RPS6KC1, RPS6KL1, RPUSD1, RPUSD3, RRAGB, RSPH3, RTBDN, RTCA, RTL10, RTL6, RUBCN, RUFY2, RUNDC3A, RUNDC3B, RUNX1T1, RUSC1, RUSC2, RWDD2A, SAE1, SAMD12, SAMM50, SANBR, SAP130, SCAF1, SCAI, SCAMP1, SCAMP5, SCFD1, SCG2, SCMH1, SCN1A, SCN2A, SCN2B, SCN3A, SCN3B, SCN7A, SCN9A, SCO2, SCRN1, SDAD1, SDHA, SDHAF1, SDHAF4, SEC23A, SEC61A2, SELENOI, SEMA4D, SERGEF, SERP2, SERPINB9, SESN1, SEZ6, SEZ6L2, SFXN1, SFXN3, SGIP1, SGSM1, SGSM2, SGSM3, SGTB, SH2D3C, SH3BGRL2, SH3BP5, SH3GL2, SH3GL3, SH3GLB2, SHANK2, SHISA9, SHISAL1, SHOC2, SHROOM2, SHTN1, SIAE, SIN3B, SKIC8, SLBP, SLC12A5, SLC16A14, SLC17A6, SLC18A2, SLC1A1, SLC1A6, SLC24A2, SLC24A3, SLC25A12, SLC25A14, SLC25A22, SLC25A36, SLC25A46, SLC26A11, SLC27A4, SLC29A1, SLC2A11, SLC2A13, SLC2A6, SLC30A9, SLC33A2, SLC35B4, SLC35F1, SLC35G2, SLC37A1, SLC38A1, SLC41A2, SLC45A1, SLC4A10, SLC4A1AP, SLC4A3, SLC60A1, SLC6A1, SLC6A15, SLC6A17, SLC7A14, SLC7A4, SLC8A1, SLC8A2, SLC9A6, SLITRK1, SLITRK3, SLITRK4, SMAP2, SMARCA2, SMARCA4, SMIM12, SMIM17, SMIM18, SMIM29, SMIM8, SMPD3, SMS, SMYD3, SNAP25, SNAP47, SNAP91, SNAPC5, SNCA, SNCB, SNCG, SNPH, SNRK, SNRNP35, SNRPN, SNTG1, SNX10, SNX27, SNX30, SOCS5, SORBS2, SPATA2L, SPDYE3, SPIN2B, SPIN3, SPOCK1, SPOCK2, SPOCK3, SPOUT1, SPRYD3, SPRYD7, SPTB, SPTBN4, SRCIN1, SRD5A1, SRGAP2, SRPK2, SRRM3, SRRM4, SRSF12, SRSF8, SS18L2, SSH2, SSNA1, SSTR1, ST3GAL3, ST3GAL5, ST7, ST8SIA2, ST8SIA3, STAM, STARD10, STAT4, STAU2, STC1, STEEP1, STK25, STMN2, STMN3, STMN4, STOML1, STOX2, STPG1, STRBP, STRIP1, STUB1, STX16, STX18, STX1A, STX1B, STX7, STXBP1, STXBP5, SUCLA2, SUCLG1, SUDS3, SUGP1, SUGP2, SULT4A1, SUPT7L, SURF2, SURF6, SUSD4, SV2A, SVOP, SYBU, SYCE1L, SYN1, SYN2, SYNGR1, SYNGR3, SYNJ1, SYNRG, SYP, SYT1, SYT13, SYT17, SYT3, SYT4, SYT5, TAC1, TADA1, TADA2A, TAFA2, TAGLN3, TANC2, TANGO2, TAOK3, TARBP1, TARS2, TBC1D22B, TBC1D24, TBC1D25, TBC1D7, TBC1D9, TBCK, TBP, TBPL1, TCAF1, TCEA2, TCEAL5, TCEAL6, TCF20, TECPR1, TENM2, TENT4B, TERF2, TGFBR3L, TH, THAP10, THAP4, THOC3, THOC7, THOP1, THY1, TIMCC, TIMM10, TIMM17B, TIMM22, TIMM50, TIPRL, TLE4, TM2D3, TMCC2, TMED8, TMEFF1, TMEFF2, TMEM106C, TMEM120B, TMEM130, TMEM132A, TMEM132B, TMEM141, TMEM145, TMEM150C, TMEM151A, TMEM160, TMEM163, TMEM17, TMEM175, TMEM178B, TMEM179, TMEM181, TMEM183A, TMEM196, TMEM25, TMEM35A, TMEM42, TMEM70, TMEM91, TMOD2, TMPO, TMSB15B, TMUB1, TMX4, TNKS, TNR, TOLLIP, TOM1L2, TOMM40, TOMM70, TOX2, TP53BP1, TP53I11, TPD52, TPGS2, TPRG1L, TRANK1, TRAP1, TRAPPC1, TRAPPC11, TRAPPC13, TRAPPC2L, TRAPPC6B, TRAPPC9, TRIM2, TRIM23, TRIM3, TRIM32, TRIM36, TRIM37, TRIM44, TRIM46, TRIM9, TRIT1, TRMU, TRUB1, TRUB2, TSC22D3, TSG101, TSLIG3C, TSPAN2, TSPYL2, TSR2, TSTD1, TTC13, TTC7B, TTC9B, TTI1, TTL, TTLL7, TTPAL, TUB, TUBA4A, TUBA8, TUBB3, TUBB4A, TUBG1, TUBGCP4, TULP4, TUNAR, TUSC2, TWF2, TXNDC9, TXNL4A, TZMP1, UBA5, UBALD1, UBASH3B, UBE2E2, UBE2F, UBE2O, UBE2T, UBE2Z, UBFD1, UBL4A, UBL7, UBXN6, UCHL3, UCK2, UCKL1, UGCG, UHMK1, ULK3, UNC119, UNC13A, UNC79, UNC80, UQCC1, UQCC2, UQCC3, UQCC6, UROS, USP14, USP15, USP20, USP33, USP36, USP46, USP5, UTP25, VAMP1, VAPB, VAT1L, VCPKMT, VEGFB, VGF, VKORC1L1, VMA12, VMA22, VPS11, VPS16, VPS26B, VPS33A, VPS36, VPS41, VPS4B, VPS53, VPS8, VSNL1, VSTM2A, VSTM2L, VWA5A, VWA5B2, WASF1, WASF3, WDR33, WDR37, WDR47, WDR5, WDR54, WDR7, WHRN, WIPF3, WNK3, XKR4, XRCC1, XTBD1, YEATS2, YEATS4, YPEL3, YPEL4, YWHAG, ZBTB35, ZC2HC1A, ZC3H13, ZC3H6, ZC4H2, ZCCHC12, ZCCHC17, ZDHHC11B, ZDHHC15, ZDHHC17, ZDHHC22, ZER1, ZFAND1, ZFAND2A, ZFAND2B, ZFHX3, ZFHX4, ZFP28, ZFP90, ZFR2, ZFYVE27, ZMIZ2, ZMYM3, ZMYND8, ZNF142, ZNF248, ZNF25, ZNF280D, ZNF346, ZNF382, ZNF415, ZNF429, ZNF483, ZNF512, ZNF518A, ZNF540, ZNF574, ZNF580, ZNF583, ZNF585A, ZNF749, ZNF821, ZNF875, ZNG1A, ZNHIT3, ZSWIM7, ZYG11B

Column: 41467_2020_16225_MOESM5_ESM.xlsx-Refseq_gene_name-Oligodendrocyte_cluster
Caption: Supplementary Data 2
Genes (437): AASS, ABCC5, ABHD12, ACAP3, ACOT7, ACTN4, ADD2, ADGRL3, ADPRS, AEN, AFAP1, AFAP1L2, AGAP1, ANGPTL2, ANK3, ANKS1B, APBA2, APBB2, APOD, ARFGAP2, ARFGEF3, ARHGAP12, ARHGAP33, ARHGAP35, ARHGEF7, ARL4A, ARL4C, ARL4D, ARMCX1, ARPP21, ASCL1, ASNS, ASRGL1, ASTN1, ATCAY, ATP1A3, ATP6V1B2, B3GNT7, BAMBI, BAP1, BCAS1, BCAT1, BCHE, BEX5, BLM, BMERB1, BRINP1, BRINP3, BZW2, C1orf21, CA10, CACNA1A, CACNG4, CADM2, CAMSAP2, CARS1, CASK, CAT, CCDC117, CCDC88A, CCND1, CCNH, CDH10, CDH13, CELSR3, CEP97, CERS4, CFAP20DC, CHAD, CHD7, CHRM3, CIAPIN1, CITED1, CLCN6, CLDN1, CMTM5, CNTN1, CNTNAP2, CNTNAP5, COBL, COL11A1, COL16A1, COL20A1, COL9A1, COL9A2, CORO7, CPEB4, CPSF7, CRMP1, CSMD1, CSMD3, CSNK2A2, CSPG4, CTNNA2, CTNND2, CTTNBP2, CYFIP2, CYRIB, DAB1, DCX, DDIT4, DDX39A, DDX3Y, DGKG, DHCR24, DLL3, DNAJA4, DNER, DNM3, DOCK1, DOCK10, DPP10, DSCAM, DSEL, EDIL3, EDNRB, EHD3, EIF4G3, ELL2, ELMO1, ELMOD1, ELOVL6, EPAS1, EPB41L1, EPB41L2, EPB41L4B, EPN2, EPS8, ERBB3, EXOC7, FA2H, FAM110B, FAM89A, FBLN2, FCHSD2, FGA, FGF12, FGF14, FIBIN, FKBP4, FMNL3, FOXN3, GAB1, GALNT13, GAP43, GATM, GDAP1, GFRA1, GGT7, GLDC, GLRX5, GLTP, GNAI1, GNG3, GNG7, GOLGA8A, GPAT4, GPATCH2L, GPR155, GPR17, GPR37L1, GPR75-ASB3, GPSM2, GRB14, GRIA2, GRIA3, GRIA4, GRID2, GRIK2, HDHD2, HIP1R, HMGA1, HMGCR, HSPA4L, IDH1, IGSF9B, IL17RB, IL1RAP, INAVA, IRF9, ITPR2, JMJD6, KANK1, KANTR, KAZN, KBTBD6, KCND3, KCNIP3, KCNJ10, KCNQ2, KHDRBS3, KIAA0040, KIF3A, KIZ, KLF3, KLF7, KLHL27, KLHL42, KLHL5, KLHL7, KLRC1, KLRC2, KLRC3, LHFPL3, LIMA1, LIMS2, LNX1, LRATD1, LRCH3, LRP1B, LRRC4C, LRRK2, LRRN1, LRRTM2, LRRTM3, LUZP2, MAGI1, MAMLD1, MAP2K4, MAPK4, MAPRE3, MAPT, MASP1, MBNL2, MBP, MDGA2, MEGF11, MMP16, MOAP1, MORC3, MPDU1, MTCH2, MTSS1, MUS81, MYO10, MYO5A, MYT1, NAA16, NALCN, NCAM2, NCKAP5, NEU4, NF2, NFASC, NIM1K, NKX2-2, NKX3-1, NLGN1, NLGN4X, NLGN4Y, NOAZFP, NOL4L, NR0B1, NRIP3, NRXN3, NSG2, NT5E, NTNG1, NTRK3, NUDT10, NUDT11, NUP42, NXPH1, OLFM2, OLIG1, OLIG2, OMG, OPCML, P2RX7, PACC1, PAFAH1B3, PCBP4, PCDH15, PCDH17, PCDH7, PCDH9, PDE4D, PDE6D, PDE7B, PDGFA, PDGFRA, PDZD2, PEAK1, PEG3, PGM3, PHACTR3, PHC2, PHF6, PHLDB1, PHYHIPL, PID1, PIP4K2A, PKIA, PLAAT1, PLEKHB2, PLEKHH2, PLLP, PLP1, PLPP4, PLPPR1, PLPPR4, PLXNB3, PMP2, POGK, PPM1K, PPP1R16B, PPP1R9A, PPP2R2A, PPP2R2B, PRKCZ, PRMT6, PROM1, PTBP2, PTPRD, PTPRE, PTPRO, PXK, QDPR, RAB31, RAB3C, RALYL, RAMP1, RAP1GAP, RAP2A, RAPGEF2, RASSF2, RBM22, RCBTB1, RDH10, REC8, RFTN2, RGCC, RGS12, RGS17, RIT2, RNF144A, RNF157, RNF2, RNF40, RPS4Y1, RSU1, RTKN, SAMD4A, SAMTOR, SASH1, SCARB1, SCHIP1, SCLT1, SCN2A, SCN3A, SCRG1, SDCBP2, SEC24C, SEMA5A, SETD5, SGK1, SHISA9, SLAIN1, SLC1A1, SLC35F1, SLC6A1, SLC9A9, SLITRK1, SLITRK2, SLX4, SMAP2, SMARCD1, SNAP25, SNCA, SNTG1, SNX27, SOX10, SOX6, SOX8, SPATA6, SPOCK1, SPRED1, SPTLC2, SQLE, SRGAP2B, SSTR1, ST3GAL5, ST3GAL6, ST6GAL1, STK32A, STK35, STMN2, STMN4, STXBP1, SUCLG1, SUSD5, SV2A, SYT6, TAGLN3, TANC2, TAOK3, TCAF2, TCEAL5, TGFA, THY1, TIMP4, TMEFF2, TMEM108, TMEM163, TMEM41A, TMOD1, TMSB15A, TNK2, TNKS, TNR, TNS3, TOX, TRAF4, TRAPPC2, TRIB2, TRIM24, TRIM9, TRIO, TSPAN12, TSSC4, TTC9B, TUBB4A, UGT8, UHRF2, UNC79, USP2, USP24, VXN, WASF1, XYLT1, ZC3H11A, ZCCHC17, ZDHHC11B, ZDHHC22, ZNF516, ZNF548, ZNF649

Column: 41467_2020_16225_MOESM5_ESM.xlsx-Ensembl_gene_ID-Supplementary_Data_2_Gene_list_of_clusters_after_grafting_grafted_cells_into_the_striatum
Caption: Supplementary Data 2
Genes (420): AASS, ABAT, ABCD3, ABHD3, ABHD4, ABR, ACAA2, ACLY, ACO2, ADAM9, ADCY2, ADCYAP1R1, AEBP2, AFF3, AKAP6, AKR7A2, ALDH5A1, ALG13, ANK2, ANKFN1, ANKFY1, ANKRD12, ANKUB1, ANXA1, APEH, APOC1, APPL2, AQP4, ARC, ARHGAP12, ARHGEF26, ARHGEF4, ARID1A, ARID4A, ASRGL1, ASTN1, ATP6V1C1, ATXN2, AUTS2, AVL9, B3GAT2, BBOX1, BCAN, BDH2, BLTP1, BMP7, BMPR1B, BNIP3, BRAT1, BRD3OS, BROX, BTBD17, C12orf76, C14orf132, C3orf70, CACUL1, CAMK2G, CARMIL1, CBS, CCDC28B, CD82, CDK17, CDK2AP1, CELF2, CEP126, CEP78, CFAP126, CFAP90, CHD1, CIMAP3, CKAP5, CLCN3, CNDP2, CNRIP1, CNTN1, COA5, CPEB4, CPNE5, CPXM2, CSDC2, CSNK1E, CSPG5, DAPK1, DCLK1, DCLK2, DDAH1, DENND1A, DGLUCY, DIPK1A, DNER, DOCK7, DOK5, DPP8, DRC9, DTX4, DZIP3, ECM2, ECRG4, EDNRB, EFEMP1, EFTUD2, EGLN3, ELMO2, ELOVL2, EMC2, ENAH, ENKUR, ENOPH1, EPS15, ERBB2, EVA1C, EXD2, F3, FABP7, FAM120C, FAM168A, FAT3, FBXO2, FGF1, FIBIN, FLNC, FOXK1, FOXP2, FRMD3, FRMPD2, FUT9, FZD3, GABBR2, GALC, GAN, GASK1B, GATM, GCSH, GDPD2, GFAP, GGCT, GJA1, GLIS3, GLUD2, GNAO1, GORASP1, GPC4, GPR37L1, GPRC5C, GPT2, GRAMD2B, GRIA1, GRM3, GSTM3, GTF2F2, HDHD2, HEPACAM, HES1, HEY2, HOPX, HSDL2, HTRA1, HYDIN, ID1, ID2, ID4, IFI27L1, IFT43, IFT88, IGDCC4, IGFBP2, IGFBP7, IGSF1, INPP4B, IQCK, ISCA2, ITGA6, ITGAE, ITPKB, ITPRID2, ITSN1, IVD, JAM2, KCNE5, KCNN3, KIF1A, KIF5C, KIFBP, LAMP1, LAMTOR3, LAP3, LAPTM4B, LHPP, LIMCH1, LIMK2, LIX1, LMCD1, LMO3, LPAR1, LPIN2, LPL, LRATD2, LRP1B, LRRC3B, LRRTM2, LSAMP, LSS, LYPD1, LYRM2, MAMDC2, MAML2, MAP2, MAP3K13, MAPK1, MAPK10, MAPK8IP1, MASP1, MCC, MCUR1, MED14, MEGF10, MESD, METRN, MFHAS1, MGST1, MIDN, MMD2, MOB1B, MOCS2, MOK, MT2A, MT3, MTHFD2L, MTM1, MTMR3, MTSS2, MVD, MYC, MYO10, MYORG, NADK2, NCAN, NDRG4, NEK1, NEK6, NEMF, NHSL1, NIPSNAP2, NKAIN4, NLRP1, NOTCH1, NPAS3, NR2F1, NSMF, NTM, NTN1, NUDT16L1, ODF2L, OGFRL1, OPHN1, PAG1, PAICS, PAMR1, PARP1, PCDH10, PCDH9, PDE4B, PDE4DIP, PDE7B, PDLIM3, PEG10, PEX2, PFKFB3, PFKL, PFKM, PHACTR4, PHGDH, PHYHIPL, PIERCE1, PIGQ, PITPNC1, PKNOX2, PLCH1, PLEKHA5, PLOD2, PLPP3, PLSCR4, PLXDC2, PLXNB1, PLXNB2, PMM1, PNMA2, POLE4, POLR3H, PPM1K, PPP2R2B, PREX1, PRRT2, PSAT1, PSME3IP1, PTCD3, PTPRA, PTPRF, PTPRZ1, PXN, PYCR2, PYGB, RAB31, RAB4A, RAMP1, RASD1, RCAN1, RETSAT, RFTN2, RFX2, RFX3, RGL1, RGMA, RHOJ, RIDA, RIMOC1, RIN2, RNF122, RNF141, RNF213, RRAGB, RSPO2, RUBCN, S1PR1, SALL1, SALL2, SAMD8, SCARA3, SCG2, SCHIP1, SCRG1, SCRN1, SDCCAG8, SEC24B, SEC61A2, SEMA4B, SEMA6A, SEMA6D, SEPTIN11, SEPTIN3, SFXN5, SH3GL2, SH3GLB1, SIPA1L2, SKA2, SLC16A2, SLC1A2, SLC1A3, SLC1A4, SLC20A1, SLC20A2, SLC23A2, SLC35D1, SLC4A4, SLC6A11, SLC6A9, SLITRK2, SMAP1, SMIM30, SMURF2, SNN, SNRNP25, SOCS3, SORBS2, SORL1, SOX2, SPAG16, SPOCK2, SRGAP3, STARD7, STON1, STON2, SULF1, SULF2, SULT1C4, SYS1, TAB2, TCF7L2, TENM3, THBS2, TIMP2, TIPARP, TLE3, TM7SF2, TMEM170A, TMEM231, TMEM47, TMEM94, TMOD2, TNC, TNIK, TNPO2, TOM1L2, TP53BP2, TRAF3IP2, TRAPPC3, TRIM2, TRIM8, TRIM9, TRPS1, TTYH2, TUB, TUBG2, UBL3, UGP2, VAMP5, VAT1L, VCAM1, VMA21, WFS1, WWP1, ZBTB33, ZC3H4, ZDHHC14, ZFAND3, ZFYVE21, ZHX1, ZMYM3, ZNF24, ZNF423

Column: 41467_2020_16225_MOESM5_ESM.xlsx-Ensembl_gene_ID-Unnamed_1
Caption: Supplementary Data 2
Genes (203): ACTN4, ADGRD1, ADI1, AFAP1L2, AHR, AKAP12, ALDH1A2, AOPEP, APOL4, ARFGAP3, ARHGAP17, ARHGEF3, B4GALT1, BGN, BST2, C1S, CAVIN1, CCND1, CD248, CD276, CD46, CD83, CDH11, CEMIP2, CERCAM, CERS2, CFH, CHIC2, CHSY1, CKAP4, CLCF1, CLEC11A, CNN2, COL1A1, COL3A1, COL5A1, COL6A2, COL6A3, CPVL, CPXM1, CRABP2, CRTAP, CSRP2, CTNNAL1, CTSC, CTSK, CXADR, CXCL3, CXCL8, CXCR4, CYBRD1, CYTL1, DAP, DDR2, DHRS3, DNAJC10, DYNLT3, ECE1, EFHD1, EGR3, EMP2, EPCAM, ETV1, EXT2, FAM114A1, FBLN1, FBLN2, FBN1, FILIP1L, FLNA, FMOD, FN1, FUCA2, GADD45A, GBP1, GLIPR1, GLT8D2, GNL3, HBEGF, HLA-A, HLA-C, IBSP, ICAM1, IFITM2, IGFBP6, IGSF8, ISG20, ISLR, ITGB1, ITPRIP, JUP, KANK2, KDM2A, KLF4, LAMA4, LAMB1, LAMC1, LPAR6, LRRC17, LRRC59, LTBP4, LY6E, MDFIC, MFAP2, MGP, MMADHC, MMP2, MOB1A, MXRA8, MYH9, NET1, NOP53, NPNT, NRP1, OLFML3, OSR2, P3H1, PCDHB2, PCOLCE, PDGFC, PDLIM4, PDLIM7, PIM3, PLAC9, PLAT, PLP2, PNP, PNRC2, PPP1R3B, PPRC1, PROS1, PRXL2C, PSME2, QPCT, QSOX1, RAB11FIP1, RAB13, RAB34, RAMP2, RARRES2, RBMS3, RBP1, RND3, RRBP1, RUNX1, S100A11, S100A13, S100A4, SCUBE2, SDC1, SELENOP, SERPINE1, SERPINF1, SHC1, SLC12A2, SLC39A14, SNRPA1, SPHK1, SPSB1, SULT1A1, SVBP, SVIL, TCIM, TFF3, TGFB2, TGIF1, THBS4, THSD4, TIAM1, TIFA, TM4SF1, TMED3, TMEM109, TMEM132C, TMEM176A, TMEM176B, TMEM178A, TMEM98, TNFAIP2, TNFAIP3, TNFRSF10B, TNFRSF12A, TNFRSF19, TNS1, TPBG, TPM2, TRIB1, TRPM3, TSKU, TSPO, TWIST1, TWSG1, TXNDC15, UAP1, UGDH, UNC5B, UQCC5, UXT, VASN, WDR43, WIF1, XBP1, ZNF267
